Source: Rummagene, which extracts columns of genes from supplementary tables. Genes are given as human symbols even where the study used another organism, and not in the table's order.

Genes (8): CTCF, EZH2, GATAD2B, RAD21, REST, SMC3, YY1, ZNF143
Column: 41467_2021_20940_MOESM5_ESM.xlsx-Readme-This_table_contains_the_TF_enrichment_of_the_interacting_anchor_of_MRRs
Caption: that are connected by chromatin interactions. ChIP-seq peaks of chromatin architectural proteins (CTCF, YY1, ZNF14**3**)  Supplementary Data 3

Paper: PMC7846766
